Paper: PMC13576728
Source: Rummagene, which extracts columns of genes from supplementary tables. Genes are given as human symbols even where the study used another organism, and not in the table's order.

Column: v1.xml-Table_1-Gene_cS2G; mmc45.pdf-0-ll
Genes (8): CD9, OVOL1, FOXP1, ATAD2B, BMP4, INS, ACTN1, WNT7A

Column: mmc14.xlsx-ST13-Unnamed_3
Genes (19): MINDY2, ADAM10, PSAP, PLAGL1, GAPDH, CAMK4, CBX5, NFE2, MINK1, TNNI2, CARD11, TNK2, VSIR, LSP1, NLRC5, IFRD1, CETP, LIPC, IL2RA

Column: mmc42.xlsx-ST41-Unnamed_3
Genes (47): SOX4, BCL9, SSH3, SPSB1, ANTXR1, RARB, SERPINF1, NCOR2, GDF15, FZD7, RASGRF2, SULF1, ERC1, DRC11, CPEB4, CDC7, INSM1, MEX3A, ST6GAL1, CBS, PLEKHG1, LY86, MSI1, KLF5, LTBP4, PDLIM1, ENDOD1, SHH, ICAM5, GSE1, ANKDD1A, JPH2, TCF20, FKBP11, BLTP1, ACSL3, NFKBIA, TGFB2, TASOR, UBE2D3, COL9A3, TNFAIP3, FBXO32, COX4I1, PLPPR3, ABO, ADRB2
